Gene lists read by software from the paper's tables and supplementary files (Rummagene). Names were converted to human gene symbols, whatever the organism studied; row order is not kept.

Genes (7): P2RY1, P2RY12, P2RY13, P2RY14, P2RY2, P2RY4, P2RY6
Column: fphys-07-00294.nxml--P2
Caption: Bone forming osteoblasts express at least seven different P**2**  P2Y Receptors: data sources and fitting parametersP2Y1P2Y2P2Y4P2Y6P2Y11P2Y12P2Y13P2Y14

Paper: PMC4942464
